Paper: PMC12440034
Gene lists read by software from the paper's tables and supplementary files (Rummagene). Names were converted to human gene symbols, whatever the organism studied; row order is not kept.

Column: media-1.pdf-0-Gene
Genes (9): CASP8, NFKB2, TNF, TNFRSF1A, TNFRSF1B, TRADD, TRAF1, TRAF2, TRAF5

Column: media-1.pdf-1-Gene; media-1.pdf-2-TRAF1
Genes (7): CASP8, NFKB1, NFKB2, TNFRSF1A, TRAF1, TRAF2, TRAF5
